Paper: PMC12533111
Gene lists read by software from the paper's tables and supplementary files (Rummagene). Names were converted to human gene symbols, whatever the organism studied; row order is not kept.

Column: 41598_2025_Article_20183.nxml--Gene
Genes (5): KEAP1, PPP1R12C, PROM1, TADA1, TADA2B
